Gene lists read by software from the paper's tables and supplementary files (Rummagene). Names were converted to human gene symbols, whatever the organism studied; row order is not kept.

Genes (11): ACSBG1 AGBL1 ANK1 DIS3L GLCE ITGA11 KIF23 TBC1D21 TIPIN TLN2 ZNF703
Column: mmc2.xlsx-SupplementalSheet-Unnamed_6
Caption: not significant due to limited sample size at chromosomal intervals 8p11.23-q11.23, 15q22.2-q26.1, and 18q21.2 (**Data S1**)  Data S1. Bioinformatic analyses related to TPM1 and TLN2 mutation recovery, related to Figures 2 and 6

Paper: PMC8861813
